Paper: PMC10972919
Source: Rummagene, which extracts columns of genes from supplementary tables. Genes are given as human symbols even where the study used another organism, and not in the table's order.

Column: Table4.XLSX-Statistical_results-Gene
Genes (11): AMOT, BTG2, DGAT1, FOS, PDE11A, PTGS2, SOCS3, TLR2, TMEM98, TYMS, ZFP36

Column: Table1.XLSX-G1all-S1_1_Expression_level_of_genes_in_GSE75092_AF-related_array; Table1.XLSX-G1data-S1_2_Fold_change_of_genes_in_GSE75092_AF-related_array
Genes (591): A2M, ACP1, ACSL1, ACTR3, ADAMTS12, ADM5, ADSS1, AGER, AGPAT4, AGRP, AHCYL1, AK5, ALDH3A2, ALDH9A1, ALG12, ALG13, AMD1, AMIGO1, AMOT, ANG, ANGPTL2, ANKEF1, ANKRD18B, ANKRD37, ANKRD7, ANOS1, AP3D1, AP3S1, APBB1IP, APOC3, AQP10, AQP5, ARG1, ARHGAP6, ARHGEF2, ARID4A, ARL14EP, ARL5B, ARMCX2, ART4, ASB18, ATP5F1A, ATXN7, AXL, B3GAT3, BACE1, BAG3, BAHD1, BANF1, BBS12, BEST4, BHLHA15, BIRC3, BIRC7, BLOC1S5, BMP4, BMS1, BTBD9, BTF3, BTG2, BTG3, BTK, C1GALT1C1L, C1QL2, C8orf74, CACNA1A, CACNG1, CAD, CADM2, CALB2, CANT1, CAPN7, CBR1, CCIN, CCL20, CCL4L2, CCL8, CCND3, CCT5, CDCA2, CDH11, CDHR3, CDK16, CDYL, CELF4, CEP41, CEPT1, CHCHD4, CIITA, CILP2, CLEC12B, CLEC2A, CLEC9A, CLPB, CLTC, CMPK2, CNOT7, CNP, CNPY1, COBL, COL15A1, COL25A1, COL27A1, COPG1, COXFA4L3, CPEB3, CREB3L2, CREM, CRLF1, CRPPA, CRYZL1, CSK, CSNK1A1, CSNK2A3, CTSK, CWF19L2, CX3CR1, CYP4X1, D2HGDH, DCANP1, DCK, DDX60, DEK, DENND2D, DEPDC7, DEXI, DGAT1, DHRS13, DHX40, DIRAS1, DNAAF2, DNAJC3, DNM1, DRC4, DROSHA, DYDC2, DYNC1I1, EBLN2, ECE1, EDEM1, EIF4E, ELFN1, ELL2, ELN, ELOVL5, EML4, ENKD1, ENOPH1, ENTPD2, EPCAM, EPM2AIP1, EPS8L1, ERMN, EXOSC5, FAM114A2, FAM117A, FAM120B, FAM163B, FAM194C, FAM209A, FAM209B, FAM43A, FARSA, FBXO21, FBXO36, FBXO39, FCAMR, FGF17, FGFBP1, FGFR3, FIGN, FLI1, FLOT2, FNDC5, FOS, FOXO3, FOXR1, FURIN, FXN, FYN, FZD2, GABARAPL1, GABPB1, GALE, GCAT, GDPGP1, GET1-SH3BGR, GGA1, GGPS1, GIMAP7, GIMAP8, GIPC3, GJB6, GJC3, GLUD1, GLYAT, GMCL1, GNAI3, GNG2, GNL3, GNPDA1, GPR34, GPR35, GPRASP2, HAL, HAS1, HBG1, HEATR1, HIGD1A, HIGD1C, HLTF, HLX, HMGCR, HORMAD2, HOXA1, HOXD10, HP, HP1BP3, HPGDS, HS3ST1, HS3ST2, HVCN1, IDH1, IER3, IFI16, IFI6, IFIH1, IFIT2, IFT38, IGFBP7, IGIP, IGSF9B, IHH, IL12B, IL1A, IL1RAP, IL2RG, IL9R, INKA1, INTS14, INTS15, IQGAP1, ITPRIPL2, ITSN2, IVNS1ABP, JMJD6, JMJD7-PLA2G4B, JMY, KANTR, KASH5, KCNA5, KCND2, KCNE4, KCNK7, KCNMB2, KCNQ3, KCNS1, KDELR1, KEAP1, KHDRBS1, KIF20B, KIR3DL2, KLHL24, KLK6, KPRP, KRCC1, KRT4, KRTAP10-6, KRTAP16-1, KRTAP22-1, KRTAP6-3, KSR2, LAMP3, LAMP5, LARS1, LEMD2, LIMK2, LIMS3, LMAN1L, LMNTD2, LPCAT1, LPIN2, LRRC63, LRRN3, LSG1, LSM4, LYL1, MAB21L2, MAFB, MAGIX, MAL, MALSU1, MAMDC2, MAP1A, MAP3K8, MAP6, MAPRE2, MED21, METRNL, METTL13, MGAT2, MGST2, MIA3, MICB, MKKS, MLLT3, MME, MMGT1, MMP16, MNMIP1, MOBP, MOSPD1, MS4A4A, MSL3B, MSN, MST1R, MTCP1, MTMR2, MUC6, MX1, MYC, MYL4, MYO9B, MYOZ2, MYSM1, NAALADL1, NANOS3, NCOA3, NCSTN, NEIL1, NEK7, NEMF, NEUROG3, NFE2L1, NFKBIE, NFXL1, NFYB, NHLRC1, NIN, NKIRAS2, NODAL, NOG, NOTCH4, NPPA, NRROS, NSUN2, NUDT9, NUP210L, NUP54, OAS3, OCM2, OGDH, OOSP4B, OR1A1, OR2C1, OR5B21, OR5C1, OR6N1, OR6P1, OR8B12, OTOF, OVOL2, PAK3, PARP16, PAX3, PAX5, PCDH1, PCIF1, PCSK6, PDCD2L, PDE11A, PDE3B, PDSS2, PEDS1-UBE2V1, PEX5, PGA5, PGCKA1, PHF14, PHF20L1, PIM2, PITPNB, PITPNM3, PLA2G2D, PLAT, PLCXD1, PLEKHM2, PLPP6, PM20D2, PNPLA2, PNPLA7, POFUT4, POTEA, POU1F1, PPFIBP2, PPIL1, PPP1R14B, PPP2R3A, PPP4R3A, PPP6C, PRAC1, PRAMEF6, PREP, PRH2, PROK2, PROX1, PRPSAP2, PRR14L, PRSS21, PTBP2, PTGS2, PUM1, PXT1, QNG1, RAB21, RAI1, RALGAPA1, RAPGEF3, RARS2, RASGEF1B, RASL11B, RASSF5, RBBP6, RBMS1, RCE1, RECQL4, REDIC1, REP15, RESF1, RETREG1, RFX2, RGS3, RHOBTB1, RHOXF1, RIPOR3, RLN1, RNASEL, RNF186, RNMT, RPL10L, RSPH4A, RSRP1, RTN4IP1, RUVBL1, SAMD4B, SAMSN1, SDAD1, SEC62, SEPTIN12, SERPINB2, SESN3, SETBP1, SFN, SGSH, SH2D2A, SIM1, SIPA1L1, SIRAL2, SIRT1, SIX4, SKIL, SLC13A3, SLC16A2, SLC25A3, SLC2A10, SLC35G3, SLC5A11, SLC60A1, SLC7A6OS, SLCO1C1, SMCHD1, SNTB1, SOAT2, SOCS3, SOWAHD, SP3, SPACA3, SPEM1, SPESP1, SPOCK2, SQSTM1, SRP54, SRPK1, ST20-MTHFS, ST6GAL2, ST6GALNAC4, STAMBP, STKLD1, SULT1C2, SULT1C3, SUN2, SUPT16H, SUPT4H1, SV2A, SYT2, SYTL1, TACSTD2, TAF2, TAF4, TANK, TAS2R38, TASOR, TCEANC2, TDRD7, TEAD2, TEX36, TFCP2, TGFBR3L, TGM1, THBD, THOC2, TIMM29, TLR2, TMEM131, TMEM132B, TMEM139, TMEM140, TMEM184C, TMEM222, TMEM255B, TMEM98, TNFRSF12A, TNFRSF9, TNFSF14, TNKS, TOB1, TOMM70, TOPORS, TPP1, TPTE2, TRAF7, TRIM23, TRIM71, TRMO, TSEN2, TTC9, TTC9C, TTLL10, TXK, TYMS, U2SURP, UBAP2, UBE4A, UBR1, UBXN1, UFL1, UHMK1, ULBP2, USP1, USP18, USP40, USP46, UTP3, UTS2R, VAMP3, VPS37B, VPS54, VPS9D1, VSIG10, WBP2, WBP4, WFIKKN2, WHAMM, WIPI2, WNT2B, WNT7B, XAF1, XPC, XPNPEP2, XPO1, XRCC1, YTHDC1, ZAR1, ZBTB16, ZBTB38, ZCCHC2, ZFC3H1, ZFP36, ZNF2, ZNF267, ZNF280A, ZNF316, ZNF318, ZNF331, ZNF334, ZNF568, ZNF584, ZNF613, ZNF624, ZNF766, ZNF804A, ZSCAN32

Column: Table1.XLSX-G2all-S1_3_Expression_level_of_genes_in_GSE89632_NAFLD-related_array; Table1.XLSX-G2data-S1_4_Fold_change_of_genes_in_GSE89632_NAFLD-related_array
Genes (2019): AACS, AAMDC, ABCC1, ABCC4, ABCC6, ABCG8, ABHD8, ABL2, ABTB3, ACBD4, ACBD7, ACCSL, ACE2, ACER1, ACKR3, ACOT8, ACP5, ACSF2, ACSM1, ACSS1, ACTG2, ACTRT3, ACVR2B, ADAM12, ADAM19, ADAM30, ADAMTS1, ADAMTS4, ADAMTS5, ADCY10, ADCY7, ADCYAP1, ADGRE3, ADGRE5, ADGRG1, ADGRG3, ADH5, ADIPOQ, ADISSP, ADM, ADORA1, ADRB2, ADSS1, ADTRP, AFP, AGFG2, AGO2, AGPAT2, AGPAT4, AGR2, AHDC1, AHRR, AIRE, AJUBA, AKAP12, AKAP14, AKAP19, AKIP1, AKR1B10, ALDH1A3, ALDH3A1, ALKAL2, ALOX15B, ALOX5AP, AMACR, AMER1, AMER3, AMOT, ANGPT2, ANGPT4, ANGPTL4, ANGPTL8, ANK2, ANKEF1, ANKRD1, ANKRD29, ANKRD30BL, ANKRD39, ANKRD45, ANKRD50, ANKRD55, ANKS4B, ANTKMT, ANXA13, ANXA2R, ANXA3, ANXA9, AP1S1, APCDD1L, APLP1, APOA5, APOBEC3A, APOD, APOL1, APOL2, APOL3, APOLD1, AQP11, ARAP2, ARFRP1, ARG2, ARGFX, ARHGAP6, ARHGAP8, ARHGEF16, ARHGEF37, ARHGEF5, ARID3C, ARID5B, ARL14, ARL17A, ARL4D, ARL5B, ARLN, ARMC6, ARMCX2, ARMCX6, ARPP21, ARSF, ART4, ASAH2, ASCL2, ASF1A, ASIC2, ASIP, ASPHD2, ASPM, ASTE1, ASTN2, ATAD3C, ATCAY, ATF3, ATF7IP, ATP23, ATP2B3, ATP5MK, ATP6V0A4, ATR, AURKA, AVPR1A, AXIN2, B3GNT5, B4GALT1, B4GALT2, B4GALT5, B4GAT1, BACH2, BAD, BAG1, BAG3, BARD1, BATF3, BAZ1A, BBS10, BBS4, BCAR3, BCL11B, BCL2A1, BCL2L10, BCL2L11, BCL2L15, BCL3, BCL6, BCO1, BDNF, BEND3, BEST2, BEST3, BEST4, BIRC3, BIVM, BLNK, BLOC1S5, BMP2, BMP4, BMP5, BOK, BOLA1, BPIFB1, BRCA1, BRF2, BRSK2, BTD, BTG2, BTN3A1, BUB1, BYSL, C11orf52, C11orf65, C12orf76, C19orf25, C19orf44, C1QL4, C1QTNF1, C1orf53, C1orf74, C2CD4A, C2CD4B, C2orf66, C3orf18, C3orf52, C5AR1, C7orf25, C8orf48, C9orf72, CA12, CA4, CA9, CABLES1, CACNA1G, CACNG2, CACNG3, CACNG5, CACNG6, CACNG7, CALCA, CALML4, CALN1, CAMK1, CAND2, CAPN12, CARD9, CASP10, CASP8AP2, CASS4, CASTOR1, CATSPERD, CATSPERG, CBFA2T2, CBLN3, CBX2, CBX4, CBX8, CCDC121, CCDC127, CCDC148, CCDC150, CCDC167, CCDC34, CCDC51, CCDC57, CCDC62, CCDC68, CCDC71L, CCDC74A, CCDC86, CCDC9, CCDC9B, CCL15, CCL2, CCL20, CCL3, CCL3L3, CCL4L2, CCL7, CCL8, CCN1, CCN3, CCNF, CCNG2, CCNQ, CCNT1, CCR1, CCT8L2, CD160, CD19, CD200R1, CD244, CD247, CD274, CD276, CD300LB, CD3D, CD3G, CD7, CD83, CD8A, CD8B, CD9, CDC42EP3, CDC45, CDC50B, CDC7, CDCP1, CDH15, CDH18, CDH19, CDH23, CDH4, CDHR2, CDHR4, CDK1, CDK5, CDK5RAP2, CDKL2, CDKN1A, CDKN3, CDT1, CEBPA, CEBPD, CENPK, CENPO, CENPQ, CENPS, CENPU, CEP120, CEP44, CES3, CES5A, CETN3, CFAP69, CGAS, CGB3, CH25H, CHAF1A, CHAT, CHEK2, CHL1, CHMP4A, CHRDL1, CHRNA10, CHRNB1, CHST3, CHST6, CHST9, CHSY3, CIART, CIB3, CIDEA, CIMAP1C, CISH, CIT, CKAP2, CLCF1, CLCN5, CLDN14, CLDN3, CLDN7, CLEC18A, CLEC1A, CLEC4D, CLEC4E, CLEC5A, CLGN, CLPS, CMTM2, CMTM4, CNGB1, CNN1, CNN2, CNPPD1, CNPY1, CNTLN, CNTNAP2, COG4, COL15A1, COL5A3, COL9A3, COLQ, COMMD9, COQ10A, COQ3, CORO2A, CPA4, CPEB2, CPLANE2, CPOX, CRACDL, CRB3, CREB1, CREB3L3, CREB5, CREG2, CRIPTO, CRISPLD2, CRYAA, CRYAB, CRYBA1, CRYBG1, CRYGA, CRYM, CSF3, CSRNP1, CSRNP2, CSRNP3, CSTA, CT47A11, CT47A6, CTAG1B, CTAGE6, CTCFL, CTLA4, CTSG, CWH43, CX3CR1, CXCL1, CXCL11, CXCL2, CXCL5, CXCL6, CXCL8, CXCL9, CXCR1, CXCR2, CXCR4, CYB561, CYB561D1, CYB5R1, CYB5R2, CYP11A1, CYP26A1, CYP27B1, CYP2B6, CYP2D7, CYP2F1, CYP7A1, CYS1, CYSLTR1, CYSRT1, DAB1, DAND5, DAO, DBF4B, DBH, DBI, DBNDD1, DBP, DCAF5, DDI2, DDO, DDR2, DDX21, DEFA1, DEFB106A, DEFB118, DEFB126, DEFB130A, DEPDC4, DEPP1, DET1, DFFB, DGAT1, DGCR6, DGKH, DHODH, DHRS13, DIO2, DIP2C, DIPK1B, DIS3L, DLGAP4, DMRTA1, DMTN, DNAH10, DNAH5, DNAH9, DNAJA4, DNAJC27, DNAJC28, DNASE2, DNHD1, DNMT3L, DOLPP1, DPP6, DPPA2, DPPA3, DPYSL3, DRD3, DSG1, DTNB, DTX1, DUS2, DUS3L, DUSP21, DUSP8, DUX3, DUX5, DYDC1, DYDC2, DYNAP, DYNC2I2, DYTN, DZIP1L, E2F6, EBF1, EBLN2, ECPAS, EDAR, EDDM3B, EDN1, EDN3, EEF1A2, EEF1AKMT3, EEPD1, EFCAB11, EFCAB13, EFCAB7, EFHD1, EFNA4, EFNA5, EGR1, EGR3, EHD4, EHMT2, EI24, EID2B, ELAPOR1, ELF3, ELFN1, ELL, ELMO3, ELMOD2, ELMOD3, ELN, ELOA2, ELOVL1, ELSPBP1, EMC9, EML2, EMP1, ENHO, ENO3, EOMES, EPB41L5, EPHA1, EPHA2, EPHX3, EPOP, EPS8L2, ERCC2, ERCC8, ERICH5, ERMARD, ERN1, ERVMER34-1, ESCO2, ESPNL, ETAA1, ETFBKMT, ETS2, ETV3, ETV3L, ETV7, EVA1C, EXT1, EYA4, F3, FAABTP, FABP4, FABP6, FADS1, FADS2, FAHD2B, FAM107A, FAM117A, FAM124B, FAM131A, FAM149A, FAM163A, FAM168A, FAM178B, FAM181B, FAM184B, FAM187B, FAM222A, FAM43B, FAM47E, FAM50B, FAM53A, FAM89A, FAM90A1, FAM90A7, FAM9B, FANCD2OS, FANCL, FBXO2, FBXO24, FBXO27, FBXO6, FBXO8, FBXW10, FCAR, FCGBP, FCGR1A, FCGR2A, FFAR2, FGD2, FGD6, FGF14, FGF9, FGFR1, FGR, FHL2, FICD, FIGN, FILIP1L, FIRRM, FIS1, FJX1, FLNC, FMO1, FNBP1L, FNDC4, FNDC5, FNDC9, FOLR1, FOS, FOSB, FOSL1, FOSL2, FOXC1, FOXD2, FOXO1, FOXO3B, FOXP1, FOXQ1, FPR1, FPR2, FRAT1, FREM2, FRG2B, FRK, FRMD6, FRMD7, FSTL3, FUOM, FUT3, FUT5, FXYD3, FZD1, FZD7, GABRB1, GAD2, GADD45B, GADD45G, GAGE1, GAGE2C, GAGE7, GALNT15, GALT, GARIN1B, GAS2, GATA6, GBP5, GCK, GCNT3, GDF3, GDF5, GEM, GFPT2, GFRA1, GFRA3, GGT1, GH2, GHRH, GHSR, GIMAP1, GIMAP2, GINS2, GJA1, GJB1, GJB3, GLB1L3, GLDN, GLIPR2, GLIS3, GLT8D1, GLTPD2, GLYATL1, GML, GMNN, GNAO1, GNLY, GOLM1, GPAM, GPAT3, GPCPD1, GPD1, GPER1, GPLD1, GPM6B, GPR142, GPR146, GPR173, GPR179, GPR183, GPR27, GPR3, GPR32, GPR4, GPR63, GPRASP3, GPRC5A, GPRC5C, GPX2, GRAMD1C, GRAMD4, GRAP, GRHL1, GRIA3, GRM3, GRM4, GRM8, GSDMB, GSDME, GSTA4, GSTCD, GTF2IRD1, GTF2IRD2B, GUCA2B, GULP1, GYPE, GZMA, GZMH, H1-1, H1-4, H1-5, H2AC14, H2AC17, H2AC20, H2AC21, H2AC6, H2AJ, H2BC11, H2BC12, H2BC18, H2BC21, H2BC3, H2BC7, H2BC8, H3C13, H3C2, H3C3, H4C2, H4C5, H6PD, HAL, HAND1, HAP1, HAPLN3, HAPLN4, HAS1, HAS2, HAUS1, HAVCR1, HBB, HBEGF, HCAR1, HCN4, HDAC11, HDAC8, HDAC9, HDC, HDHD3, HEATR4, HELB, HERC6, HEXIM2, HHAT, HIF3A, HIGD2B, HIVEP1, HLA-G, HMMR, HMOX1, HNF1A, HNF4A, HNRNPU, HOMER1, HOPX, HOXB2, HOXB5, HOXD13, HPDL, HRK, HS3ST3B1, HSD11B2, HSD3B1, HSDL1, HSF2, HSPA1B, HSPA2, HSPB6, HTATIP2, HTR2B, HTR3C, HTRA4, HYAL2, HYAL3, HYDIN, HYI, IARS1, ICA1, ICAM1, ICAM4, ID4, IDI2, IER3, IER5, IER5L, IFFO2, IFI27, IFI27L1, IFIT1, IFIT2, IFIT3, IFNA10, IFNL1, IFNL2, IFT25, IFT27, IGFBP1, IGFBP2, IGFL3, IGFL4, IGSF3, IKZF4, IL10, IL13RA2, IL15RA, IL17RD, IL17RE, IL18RAP, IL1A, IL1B, IL1RN, IL20, IL20RB, IL24, IL27, IL2RA, IL2RB, IL33R, IL36B, IL4I1, IL4R, IL6, INCENP, ING1, ING2, ING4, INHBB, INHBE, INVS, IP6K3, IQCC, IRAK1BP1, IRAK3, IRF1, IRF2BPL, IRS2, IRX2, ISCA2, ISG15, ISM1, ITGA10, ITGB3BP, ITGB7, ITGB8, ITLN2, ITPKA, ITPR1, ITPRIP, IZUMO2, JAK3, JAKMIP2, JOSD1, JPH2, JUN, JUNB, KALRN, KANK2, KANK3, KANK4, KASH5, KAZN, KBTBD3, KBTBD7, KCNC2, KCNE4, KCNH6, KCNJ10, KCNK1, KCNK5, KCNQ4, KCTD13, KCTD14, KCTD8, KDELR3, KDM4A, KDM6B, KDM8, KIAA0040, KIAA0232, KIF13A, KIF22, KIF23, KIR2DL3, KIR3DL2, KIR3DL3, KL, KLB, KLF10, KLF11, KLF4, KLF5, KLF6, KLHDC7A, KLHDC8B, KLHL12, KLHL15, KLHL27, KLHL3, KLK13, KLK2, KLK3, KLK4, KLK7, KLK8, KLLN, KLRD1, KLRF1, KMT2B, KNCN, KNL1, KRT222, KRT24, KRT33B, KRT80, KRTAP10-10, KRTAP11-1, KRTAP13-2, KRTAP17-1, KRTAP3-2, KRTAP5-2, KYAT1, LAGE3, LALBA, LAMA1, LAMA4, LAMC2, LARP6, LATS2, LCK, LCN2, LDLR, LENG9, LGALS4, LGI1, LGR5, LHFPL4, LHFPL5, LIF, LILRA3, LILRA5, LILRB3, LIMK2, LIN28A, LIN28B, LIN7B, LINGO2, LIPN, LIX1, LMNB1, LMO2, LMOD1, LONRF2, LONRF3, LPAR1, LRAT, LRFN5, LRIG3, LRP2, LRP4, LRP8, LRRC19, LRRC20, LRRC3, LRRC31, LRRC37A2, LRRC45, LRRC74A, LRRC74B, LRRC75B, LRRC8B, LRRN3, LRRN4CL, LSM14B, LSM4, LSM5, LSS, LTB, LTBP4, LY6G5B, LYG2, LYPD5, LYRM2, LYRM9, MAB21L3, MAB21L4, MAD2L1, MAEL, MAF, MAFF, MAGEA10, MAGEE1, MAK, MAL, MAL2, MAMDC2, MAMDC4, MAMLD1, MANBA, MAP1B, MAP1LC3B, MAP1LC3C, MAP3K14, MAP3K8, MAPK4, MARCHF11, MARCHF2, MARCHF3, MARVELD3, MAST4, MATK, MB, MB21D2, MBD3L2, MBD5, MC2R, MCAM, MCEMP1, MCF2L2, MCM2, MCM5, MCMBP, MCRIP2, MDP1, ME1, MED11, MEGF11, MEI1, MEMO1, MEOX1, MEP1B, MESP1, METRN, METRNL, METTL1, MFGE8, MGAM, MGAM2, MGP, MICA, MIDEAS, MIDN, MIEF2, MIF4GD, MIGA2, MIOX, MIXL1, MKX, MLF1, MLIP, MLKL, MLYCD, MMAB, MMACHC, MMP10, MMP19, MMP2, MMP25, MMP3, MMP9, MND1, MNT, MOB3C, MOCS2, MOGAT1, MOGAT2, MOGAT3, MORN2, MPHOSPH9, MPIG6B, MPLKIP, MPPE1, MRAP, MREG, MRGPRF, MRGPRX3, MRPL28, MS4A12, MSH2, MSRB3, MSX1, MT1A, MT1B, MT1M, MTA3, MTHFD2, MTHFD2L, MTMR4, MTNAP1, MTRES1, MTRFR, MTUS2, MUC17, MUC4, MVD, MVK, MYADM, MYBPH, MYBPHL, MYC, MYH11, MYL5, MYL6B, MYO18B, MYOM1, MYORG, MYPOP, NAA15, NAA80, NADSYN1, NAGS, NAMPT, NANOS2, NAP1L3, NAPEPLD, NAT1, NAT2, NBL1, NBR1, NCAM2, NCAPG2, NCOA7, NCR1, NCR3LG1, NCS1, NDC80, NDUFAF8, NDUFS4, NEB, NECAB1, NEDD9, NEIL2, NETO2, NFE2, NFIL3, NFKB2, NFKBIZ, NFS1, NHEJ1, NHLH1, NHLRC1, NIBAN1, NINL, NIP7, NIPAL3, NKD2, NKG7, NKX2-1, NLGN1, NLGN3, NLRP11, NLRP12, NLRP2, NLRP4, NLRP5, NLRP7, NLRP9, NMNAT3, NMRK2, NNMT, NOCT, NOD2, NOG, NOL3, NOL4, NOLC1, NOP16, NOS1, NOS1AP, NOS3, NOTCH3, NOX1, NOXRED1, NPFFR2, NPHS1, NPIPB3, NPM2, NPR3, NPS, NPTX2, NPY4R, NQO2, NR0B2, NR1D1, NR3C2, NR4A1, NR4A2, NR4A3, NRG1, NRG4, NRIP3, NTM, NTN5, NTRK2, NUAK2, NUDT11, NUDT16L1, NUDT6, NUFIP1, NUP210L, NUP98, NUPR1, NUSAP1, NWD1, NXF2, NXNL2, NXT1, OARD1, OAS1, OAZ2, ODAD1, ODC1, OGG1, OGN, OIP5, OLFM2, OLFML2A, OLR1, OPRPN, OR10P1, OR10V1, OR11H12, OR14J1, OR1L3, OR1L4, OR1M1, OR2A4, OR2AE1, OR2B11, OR2F2, OR2G3, OR2J3, OR2L8, OR2M5, OR2S2, OR4A15, OR4C13, OR4C15, OR4F3, OR4K5, OR51F2, OR51V1, OR52B6, OR52I1, OR5AK2, OR5B12, OR5H15, OR5V1, OR6C1, OR6C3, OR6Q1, OR7D2, OR8D2, ORAI3, ORC6, OSCP1, OSGEPL1, OSM, OSMR, OSR1, OTOP1, OTOP2, OXCT2, OXT, P2RX1, P2RY11, P2RY2, P4HA1, P4HA2, PACRG, PADI3, PADI4, PALMD, PALS1, PALS2, PAOX, PAPPA, PAQR4, PAQR7, PARD6A, PASD1, PATE2, PATZ1, PCDH18, PCDH20, PCDHB9, PCDHGA3, PCNA, PCYT2, PDE11A, PDE4B, PDE6A, PDE6D, PDGFRL, PDIK1L, PDLIM3, PDP2, PDPN, PDZD9, PDZK1, PEG10, PELI1, PELI2, PEX10, PFKFB3, PFKP, PGAP4, PGM2, PHC2, PHLDA1, PHLDB1, PHOX2B, PHYHIPL, PIANP, PIGF, PIGR, PIGV, PIK3R2, PIM1, PIM3, PIN4, PIP5K1C, PIR, PITPNM2, PKD2, PKIB, PLA2G10, PLA2G1B, PLA2G2D, PLA2G3, PLAT, PLAU, PLAUR, PLCB3, PLCD1, PLD1, PLD6, PLEKHF1, PLEKHG6, PLEKHH3, PLIN1, PLLP, PLP1, PLSCR1, PLXNA3, PMM2, PMP2, PMP22, PNLIP, PNLIPRP3, PNPLA3, PNRC1, PODXL, POFUT3, POGLUT2, POLE2, POLG2, POLR2L, POM121, POMZP3, POTEE, POTEH, POU4F1, POU4F3, PPAN, PPARGC1A, PPEF1, PPFIA2, PPIAL4G, PPIL4, PPIP5K2, PPL, PPP1R10, PPP1R15A, PPP1R16A, PPP1R3B, PPP1R3C, PPP2R2B, PPP6R2, PPRC1, PRADC1, PRAME, PRAMEF17, PRAMEF18, PRAMEF20, PRAMEF6, PRAMEF7, PRAMEF9, PRAP1, PRDM12, PRDM14, PRDM7, PRDM8, PRELP, PRF1, PRIMA1, PRKAA2, PRKAB2, PRKCZ, PRLHR, PRM2, PROK2, PRPF40B, PRPH, PRR22, PRR23A, PRR23B, PRR36, PRRG2, PRRX1, PRSS3, PRUNE1, PRXL2C, PSG1, PSMB11, PSORS1C2, PSPH, PTCH2, PTCHD1, PTGER2, PTGER3, PTGS2, PTK6, PTPN1, PTPRCAP, PTPRE, PTPRH, PTTG1, PTX3, PTX4, PWWP3A, PXMP4, PXT1, QDPR, QPCT, RAB11FIP3, RAB26, RAB3D, RAB3IP, RAB43, RABGAP1L, RABIF, RAD51, RAD51AP1, RAG1, RAG2, RALGDS, RALGPS1, RANGAP1, RANGRF, RAPGEFL1, RASD1, RASGEF1B, RASIP1, RASL10A, RASL10B, RASL11A, RASL12, RASSF2, RAX2, RBBP8, RBM14, RBM38, RBM43, RBM44, RBMS1, RBP5, RBPMS, REEP4, RELB, RETNLB, RETREG1, RFX2, RFX7, RGCC, RGPD5, RGS1, RGS16, RGS2, RGS4, RHBG, RHOB, RHOBTB1, RIMKLA, RIMKLB, RLBP1, RMI2, RMND1, RNASEL, RND1, RND3, RNF135, RNF152, RNF214, RNF43, RNPC3, ROM1, RP1, RPGR, RPL39L, RPL7L1, RPP25L, RPS6KA1, RPS6KA5, RRP12, RRS1, RSAD2, RSKR, RSPH10B, RSPH10B2, RSPH4A, RSPH6A, RSPH9, RSPO4, RTL10, RTL9, RTP3, RTP4, S100A12, S100A8, S100A9, S100P, S1PR2, S1PR3, SAA1, SAC3D1, SACK1A, SAMD3, SAYSD1, SBK2, SBNO2, SCG3, SCG5, SCGB1A1, SCGB1C1, SCGB2B2, SCN7A, SCNN1B, SCRN2, SDC4, SDHAF3, SDHAF4, SDK2, SEC14L1, SEC14L2, SEC14L3, SEC14L4, SELENOV, SELL, SEMA3C, SEMA4A, SEMA4B, SEMA6D, SENP8, SEPTIN6, SERGEF, SERPINB1, SERPINB2, SERPINB8, SERPINB9, SERPINE1, SERTAD1, SETD9, SFN, SGK1, SGMS2, SH2D4B, SH2D7, SH3BGR, SH3TC1, SHARPIN, SHD, SIGLEC14, SIK1, SIM1, SIMC1, SINHCAF, SIPA1L2, SIRPA, SIRT4, SKAP1, SKIDA1, SLA, SLC11A1, SLC12A1, SLC14A1, SLC16A13, SLC16A14, SLC17A4, SLC19A1, SLC1A3, SLC1A7, SLC20A1, SLC22A11, SLC22A25, SLC22A4, SLC22A8, SLC23A1, SLC23A3, SLC25A22, SLC25A23, SLC25A26, SLC25A34, SLC25A42, SLC26A1, SLC26A6, SLC26A8, SLC29A1, SLC2A3, SLC35E4, SLC35F1, SLC35F3, SLC35G1, SLC38A1, SLC3A2, SLC44A4, SLC4A8, SLC51B, SLC5A1, SLC5A12, SLC5A7, SLC5A9, SLC68A1, SLC6A12, SLC7A1, SLC7A6OS, SLC8A2, SLC8A3, SLC9C1, SLCO1A2, SLCO4A1, SLITRK1, SLITRK3, SMAD6, SMAD7, SMARCD2, SMIM11, SMIM3, SMIM7, SMIM8, SMO, SMOX, SMTN, SNAPC2, SNORC, SNRNP25, SNTA1, SNX20, SNX7, SOCS1, SOCS2, SOCS3, SOD3, SORCS1, SORCS2, SOWAHA, SOWAHB, SOX11, SOX17, SOX2, SOX3, SOX7, SP5, SPACA5, SPAG11A, SPAG11B, SPANXA1, SPATA13, SPATA18, SPATA31A5, SPC25, SPDYE1, SPDYE2, SPHK2, SPINT2, SPMIP3, SPMIP6, SPMIP9, SPON1, SPRY4, SPSB1, SPTLC3, SQLE, SREBF1, SRF, SRGAP1, SRSF12, SS18L1, SSUH2, SSX1, SSX2, SSX3, ST8SIA2, ST8SIA5, STAG3, STARD10, STC1, STC2, STEAP4, STIMATE, STK17A, STK17B, STK31, STON2, STRC, STRIP2, STUB1, STX11, STX17, STX18, SULT1A2, SULT1C3, SULT2B1, SUPT20H, SV2B, SV2C, SWT1, SYBU, SYCP1, SYN1, SYNE4, SYNPO2L, SYT12, SYT7, SYTL5, TACC3, TACSTD2, TADA1, TAGLN, TARP, TAS1R1, TBC1D13, TBC1D14, TBC1D19, TBC1D2, TBC1D26, TBC1D3F, TBC1D7, TBX10, TBX15, TBX3, TCAF2, TCAP, TCEA2, TCFL5, TCP11L1, TDG, TDRD3, TEAD4, TEDC1, TEF, TENM3, TEX14, TEX28, TFAP2C, TFB1M, TFIP11, TFRC, TGFB3, TGFBR3, THADA, THAP2, THBD, THBS1, THRSP, TICAM2, TIFA, TIGD2, TIMP3, TIPARP, TIPE2, TIPE3, TK1, TLN2, TLR2, TLR7, TM4SF1, TM7SF2, TMC7, TMCO2, TMEM106C, TMEM120B, TMEM145, TMEM14A, TMEM158, TMEM169, TMEM177, TMEM182, TMEM185B, TMEM187, TMEM201, TMEM233, TMEM242, TMEM252, TMEM268, TMEM270, TMEM37, TMEM42, TMEM45B, TMEM63A, TMEM64, TMEM71, TMEM74B, TMEM79, TMEM80, TMEM86A, TMEM9, TMEM92, TMEM98, TMIGD1, TMOD1, TMPRSS11E, TMPRSS2, TNFAIP3, TNFAIP6, TNFRSF10D, TNFRSF12A, TNFRSF13C, TNFRSF1A, TNFRSF8, TNFSF10, TNFSF14, TNIK, TNIP3, TNR, TOR3A, TP53I3, TPD52, TPM2, TPPP2, TPRA1, TPRKB, TPRX1, TRAF3IP2, TRAF7, TRAM2, TRAPPC14, TREM2, TRH, TRHDE, TRIB1, TRIM14, TRIM15, TRIM49D1, TRIM51, TRIM55, TRIM69, TRIM7, TRIM74, TRMT11, TRMT9B, TRPM1, TRPV1, TSACC, TSC22D2, TSHR, TSPAN16, TSPAN17, TSPYL2, TTC31, TTC8, TTLL10, TTPAL, TUBA3E, TUBB2A, TUBB6, TUBG1, TYMS, TYSND1, U2AF1, UBALD1, UBE2T, UBL4B, UBTD2, UBTFL1, UBXN11, UCK1, UGT2A2, UGT2B11, UGT2B28, UGT8, UHRF1, UMPS, UNC119, UNC93A, UPP1, URB2, USP18, USP28, USP30, USP43, USP49, UTS2B, VAMP1, VASN, VCAN, VCX2, VCY, VDR, VEGFC, VIL1, VNN2, VPS37B, VPS37D, VPS45, VPS8, VSNL1, VSX2, VWA7, WASF3, WDR4, WFDC3, WNT3, WNT5A, WNT5B, WT1, WWC1, XAGE1B, XKR4, XPA, XYLT2, YBX3, YIF1B, YPEL1, YPEL2, YRDC, ZAN, ZBED8, ZBTB16, ZBTB21, ZC2HC1C, ZC3H11D, ZC3H12A, ZC3H13, ZC3H8, ZC3HAV1L, ZC4H2, ZFAND2B, ZFP1, ZFP36, ZFP36L2, ZFP90, ZFTRAF1, ZFYVE19, ZFYVE27, ZGPAT, ZKSCAN4, ZKSCAN8, ZMAT3, ZMYM3, ZNF112, ZNF121, ZNF165, ZNF177, ZNF182, ZNF214, ZNF219, ZNF226, ZNF253, ZNF273, ZNF28, ZNF30, ZNF311, ZNF331, ZNF33A, ZNF33B, ZNF365, ZNF367, ZNF385B, ZNF429, ZNF441, ZNF446, ZNF460, ZNF462, ZNF524, ZNF595, ZNF597, ZNF605, ZNF606, ZNF616, ZNF627, ZNF652, ZNF658, ZNF674, ZNF688, ZNF691, ZNF695, ZNF70, ZNF74, ZNF765, ZNF780B, ZNF784, ZNF804B, ZNF805, ZNF821, ZNF835, ZNF843, ZNF878, ZNF93, ZNHIT3, ZRANB3, ZSCAN2, ZSCAN26, ZSWIM4, ZWINT

Column: Table1.XLSX-BothUP-S1_5_Co_up-regulated_genes_in_GSE75092_and_GSE89632
Genes (7): AMOT, DGAT1, FAM117A, PDE11A, RHOBTB1, TMEM98, TYMS

Column: Table1.XLSX-BothDown-S1_6_Co_down-regulated_genes_in_GSE75092_and_GSE89632
Genes (31): ARHGAP6, BAG3, BTG2, CCL4L2, CCL8, CNPY1, COL15A1, DHRS13, DYDC2, FOS, HAL, KCNE4, KIR3DL2, MAL, MAMDC2, MYC, NOG, PLA2G2D, PRAMEF6, PROK2, PTGS2, RBMS1, RETREG1, SOCS3, SULT1C3, THBD, TLR2, TNFSF14, VPS37B, ZBTB16, ZFP36
